Paper: PMC1794582
Gene lists read by software from the paper's tables and supplementary files (Rummagene). Names were converted to human gene symbols, whatever the organism studied; row order is not kept.

Column: gb-2006-7-11-r105-S10.xls-chisq-tfbs; gb-2006-7-11-r105-S10.xls-z-score-tfbs
Caption: subsequences. Additional data file 9 tabulates the differential expression of genes. Additional data file **10**  Additional data file 10The spreadsheet contains two worksheets. The 'chisq' worksheet lists transcription factor binding sites (TFBSs) differentially associated with the five expression clusters of presynaptic genes in decreasing order of statistical significance. The worksheet lists the TFBSs, the counts of occurrence of the TFBS in clusters 1 to 5, the expected number of TFBSs in clusters 1 to 5, the nominal c2 P value of observing such TFBS frequencies, and the Bonferroni-corrected P value. The 'z score' worksheet lists the TFBSs associated with a given expression profile in order of decreasing enrichment. The table lists the expression cluster number (1 to 5), the count of TFBSs across all clusters, the input size (base pairs) of genome queried for TFBS hits in the given cluster, the expected number of TFBS hits in the given cluster, enrichment, the natural log of the enrichment (the log likelihood), the z score, the P value associated with seeing up to the observed number of TFBSs in the given cluster, and the P value associated with seeing at least the observed TFBS in the given cluster (1 - P value)  Click here for file
Genes (174): AHR, AIRE, ALX4, AR, ARID5B, ARNT, ATF1, ATF3, ATF4, ATF6, BACH1, BACH2, BPTF, CCDC6, CDC5L, CDX2, CEBPA, CEBPB, CREB1, CRX, DBP, DDIT3, DEAF1, DR1, E2F1, E4F1, EBF1, EGR1, EGR2, EGR3, EGR4, ELF1, ELF2, ELK1, ELSPBP1, EN1, ESRRA, ETS1, ETS2, FOXA2, FOXC1, FOXD1, FOXD3, FOXF2, FOXI1, FOXJ1, FOXJ2, FOXL1, FOXM1, FOXN1, FOXO1, FOXO3, FOXO4, FOXP1, FOXP3, FOXQ1, GATA1, GATA2, GATA3, GATA4, GATA6, GC, GFI1, GTF3A, HES1, HIF1A, HLF, HMGA1, HMX1, HNF1A, HNF4A, HOXA3, HOXA4, HSF1, HSF2, IL6, IRF1, IRF2, IRF7, IRF8, JUN, KLF12, LEF1, LHX3, MAF, MAX, MAZ, MECOM, MEF2A, MEIS1, MSX1, MTF1, MYB, MYC, MYCN, MYOD1, MZF1, NF1, NFE2, NFE2L1, NFIL3, NKX2-1, NKX3-1, NR1H4, NR1I2, NR6A1, NRF1, ONECUT1, PATZ1, PAX1, PAX2, PAX3, PAX4, PAX5, PAX6, PAX8, PAX9, PBX1, PDX1, PEBP1, PLXNA2, POU1F1, POU3F2, POU6F1, PPARA, PPARG, PTEN, REPIN1, REST, RFX1, RREB1, SF1, SMAD3, SMAD4, SOAT1, SOX5, SOX9, SP1, SP3, SPZ1, SREBF1, SRF, SRY, STAT1, STAT3, STAT4, STAT5A, STAT5B, STAT6, TAL1, TBP, TBX5, TCF12, TCF3, TCF4, TEAD2, TEF, TLX2, TNFRSF25, TP53, TRIM63, TTF1, VDR, VSX2, XBP1, YY1, ZBTB14, ZBTB6, ZEB1, ZIC1, ZIC2, ZIC3, ZNF143, ZNF384

Column: gb-2006-7-11-r105.nxml--Gene
Caption: Our analysis focuses on a set of **1**  All genes analyzedSYT2SYT3SYT4SYT5SYT6SYT7SYT8SYT9SYT10SYT11SYT12SYT13SYT14SYT15SYT16SYT17SYTL1SYTL2SYTL3SYTL4UNC13AUNC13BUNC13CUNC13DVAMP1VAMP2VAMP3VAMP4VAMP5VAMP8
Genes (30): AMPH, APBA1, APBA2, APBA3, ASPM, BSN, CALM1, CALM2, CALM3, CALML3, CALML4, CALML5, CALML6, CAMK1, CAMK1D, CAMK1G, CAMK2A, CAMK2B, CAMK2D, CAMK2G, CAMK2N1, CAMK2N2, CAMK4, CASK, CAST, DMXL2, DNM1, ERC2, STX2, TSPOAP1

Column: gb-2006-7-11-r105.nxml--Gene_1
Genes (30): EXOC1, EXOC2, EXOC3, EXOC4, EXOC5, EXOC6, EXOC7, EXOC8, GDI1, GDI2, GZMB, NAPA, NAPB, NAPG, NBEA, NCAM1, NLGN1, NLGN2, NLGN3, NLGN4X, NLGN4Y, NRXN1, NRXN2, NRXN3, NSF, PCLO, RAB3A, RAB3B, RAB3C, RAB3D

Column: gb-2006-7-11-r105.nxml--Gene_2
Genes (30): ERC1, RAB3GAP1, RAB5A, RAB5B, RAB5C, RABAC1, RABGEF1, RABGGTA, RABGGTB, RABIF, RIMBP2, RIMS1, RIMS2, RIMS3, RIMS4, RPH3A, SCAMP1, SCAMP2, SCAMP3, SCAMP4, SCAMP5, SLC30A3, SLC30A4, SNAP25, SNAPIN, SNCA, STX1A, STX1B, STX3, STX4

Column: gb-2006-7-11-r105.nxml--Gene_3
Genes (30): STX10, STX11, STX12, STX16, STX17, STX18, STX19, STX5, STX6, STX7, STX8, STXBP1, STXBP2, STXBP3, STXBP4, STXBP5, STXBP6, SV2A, SV2B, SV2C, SVOP, SYN1, SYN2, SYN3, SYNGR1, SYNGR2, SYNGR3, SYNGR4, SYP, SYT1

Column: gb-2006-7-11-r105.nxml--Gene_4
Genes (30): SYT10, SYT11, SYT12, SYT13, SYT14, SYT15, SYT16, SYT17, SYT2, SYT3, SYT4, SYT5, SYT6, SYT7, SYT8, SYT9, SYTL1, SYTL2, SYTL3, SYTL4, UNC13A, UNC13B, UNC13C, UNC13D, VAMP1, VAMP2, VAMP3, VAMP4, VAMP5, VAMP8
